Paper: PMC11554607
Source: Rummagene, which extracts columns of genes from supplementary tables. Genes are given as human symbols even where the study used another organism, and not in the table's order.

Column: main.nxml-Table_2-Gene
Genes (7): CDC5L, CPQ, E2F1, GNB1L, NR2F6, PEX3, VPS25
